Paper: PMC12484474
Source: Rummagene, which extracts columns of genes from supplementary tables. Genes are given as human symbols even where the study used another organism, and not in the table's order.

Column: 12672_2025_3636_MOESM4_ESM.xlsx-Lactylated_proteins-Gene; 12672_2025_3636_MOESM5_ESM.xlsx-Supplemental_Table_2-Lactylation
Genes (319): ACAT2, ACIN1, ADAR, ADNP, AHNAK, ALB, ALDH1A1, ALDOA, ALDOB, ALYREF, ARGLU1, ARID1A, ARID3A, ARID3B, ARPP19, BCLAF1, BOLA2, BRD4, BTF3, BZW1, BZW2, C19orf53, CACYBP, CALD1, CALM1, CALML5, CALR, CBR1, CBX3, CBX5, CCNA2, CCT5, CD2BP2, CDC5L, CDV3, CDYL, CEBPZ, CFDP1, CHD4, CHERP, CNN2, CNN3, COPS4, CRABP2, CSRP1, CSRP2, CWC15, DDX17, DDX18, DDX21, DDX39A, DDX39B, DDX3X, DDX41, DDX42, DDX46, DDX5, DECR1, DFFA, DHRS7, DHX16, DHX9, EAF1, ECHDC1, EDF1, EEF1A1, EEF1G, EEF2, EHMT2, EIF3D, EIF3J, EIF4G1, EIF4G2, EIF4H, EMG1, ENO1, ENSA, EP300, FABP5, FAM50A, FKBP3, FLYWCH2, FUBP1, G6PD, GAPDH, GATAD2A, GATAD2B, GFAP, GIGYF2, GTF2F1, GTF2I, H1-2, H1-3, H1-5, H2AJ, H2AX, H2AZ1, H2AZ2, H2BC12, H2BC13, H2BC14, H2BC15, H2BC17, H2BC18, H2BC21, H2BC26, H2BC3, H2BC5, H2BC9, H3-3A, H3C1, H3C15, H4C1, HCFC1, HDAC1, HDAC2, HDAC3, HDGF, HDGFL2, HEXIM1, HLTF, HMGA1, HMGB1, HMGN1, HMGN2, HMGN3, HMGN4, HNRNPA1, HNRNPC, HNRNPD, HNRNPF, HNRNPH1, HNRNPK, HNRNPL, HNRNPM, HNRNPU, HSDL2, HSPE1, IARS2, IFI16, IK, IKZF1, ILF2, ILF3, IRF2BP2, JMJD1C, JPT1, JPT2, KHDRBS1, KHSRP, KIF2C, KRT1, KRT10, LAP3, LCP1, LDHB, LEMD3, LGALS1, LRPPRC, LSP1, MAGOH, MAGOHB, MAP2K4, MAPRE1, MBD2, MBP, MDC1, MKI67, MNDA, MPHOSPH6, MSN, MTA1, MTA2, MYH13, NCDN, NEFL, NHLRC2, NOC3L, NOLC1, NONO, NOP2, NPM1, NSUN2, NUCKS1, NUCLEOLIN, NUDT21, NUDT5, NUP133, NUP50, PABPC1, PABPN1, PAK2, PARP1, PCBP1, PCBP2, PCMT1, PCNP, PDAP1, PDLIM1, PES1, PFKM, PFKP, PFN1, PGK1, PHC3, PHF6, PKM, POLDIP3, PPIA, PPIL4, PPM1G, PPP1CB, PPP1CC, PPP1R2B, PRAM1, PRCC, PRDX1, PRKDC, PRPF6, PSMA7, PSMC1, PSME3IP1, PTBP1, PTMA, RACGAP1, RALYL, RAN, RANBP2, RB1, RBM10, RBM14, RBM17, RBM25, RBM39, RBMX, RCC2, RECQL, RFC1, RFC4, RIMS1, RPA1, RPL13, RPL14, RPL22, RPL24, RPL29, RPL5, RPS11, RPS23, RPS27A, RRP1B, RSL1D1, S100A11, S100A4, S100A6, SAFB, SARNP, SATB1, SET, SF3A1, SF3B1, SFPQ, SH3GL1, SIRT1, SIRT2, SIRT3, SMARCA5, SMARCC1, SMARCC2, SMC3, SNRPA1, SOD1, SPR, SRP14, SRRM1, SRRM2, SSB, STMN1, SUB1, SUMO2, TCOF1, TERF2, THOC2, THRAP3, THUMPD1, TKT, TMA7, TMPO, TMSB4X, TOP2B, TP53, TPM4, TPR, TRIM28, TRIR, TSSC4, U2AF2, U2SURP, UBE2E1, UBE2M, UPF1, VARS1, VIM, WAS, WBP11, WDR33, WIZ, XPO5, XRCC4, YLPM1, ZC3H18, ZC3H4, ZMYM3, ZNF207, ZNF280C, ZNF706, ZNFX1, ZRANB2, ZYX

Column: 12672_2025_3636_MOESM5_ESM.xlsx-Supplemental_Table_2-DEGs
Genes (1636): A2M, AAGAB, ABCD1, ABHD15, ABI3, ABRACL, ACP5, ACTB, ACTG1, ACTL6A, ACTN4, ACVRL1, ADAM19, ADAM9, ADAMDEC1, ADAMTS9, ADAP2, ADH5, ADORA1, ADORA3, ADPRH, ADRA1D, ADSL, AEBP1, AEN, AFAP1L1, AGA, AGMO, AGPAT2, AGTRAP, AHCY, AHR, AIF1, AJUBA, AK4, ALG2, ALG3, ALG5, ALOX5AP, ALPK3, ALYREF, ANGPT1, ANGPT2, ANGPTL4, ANGPTL6, ANKRD22, ANO6, ANTXR2, ANXA1, ANXA2R, ANXA5, AP1S1, AP1S2, APH1A, APLN, APLNR, APOBEC3B, APOBEC3C, APOC1, APOL1, APOL4, AQP1, ARC, ARF4, ARF5, ARHGAP11A, ARHGAP18, ARHGAP25, ARHGDIB, ARHGEF3, ARID5A, ARL11, ARL4A, ARL4C, ARPC1A, ARPC1B, ARPC4, ARRDC3, ARSD, ARSF, ARSI, ARSJ, ARSK, ASF1B, ASIP, ASPM, ASPN, ATF5, ATG4A, ATP6V0E1, ATP6V1F, ATRAID, AUP1, AURKA, AURKB, B3GALNT1, B3GNT5, B4GALT1, B4GALT5, B9D2, BAK1, BARD1, BATF, BATF2, BAX, BBS12, BCAM, BCAP31, BCAS2, BCAT1, BCL10, BCL2A1, BCL2L12, BCL6B, BCL7C, BGN, BHLHE40, BIRC5, BLM, BLVRB, BMP1, BNIP1, BOD1, BORA, BRCA1, BRIP1, BST2, BTBD19, BTG1, BTG3, BTK, BTN3A2, BUB1, BUB1B, BZW1, BZW2, C11orf24, C14orf119, C17orf58, C19orf53, C1GALT1C1, C1QA, C1QB, C1QBP, C1QC, C1QTNF1, C1QTNF6, C1R, C1RL, C1S, C1orf162, C1orf53, C3, C3AR1, C3orf38, C4orf46, C5AR1, C5orf15, C5orf34, C8orf48, C9orf40, CA12, CA2, CALD1, CALHM2, CALR, CALU, CAMK2D, CANT1, CAP1, CAPG, CAPN5, CAPZA1, CAPZA2, CARD6, CASP1, CASP2, CASP3, CASP6, CASP7, CAV1, CBR3, CBX3, CCDC125, CCDC167, CCDC89, CCL2, CCL5, CCL8, CCNA2, CCNB1, CCNB2, CCNF, CCNYL1, CCR1, CCR5, CCRL2, CCT2, CCT6A, CD109, CD14, CD151, CD163, CD164, CD180, CD1D, CD2, CD248, CD276, CD300A, CD300C, CD300LF, CD320, CD37, CD4, CD44, CD53, CD58, CD63, CD74, CD86, CD9, CD93, CD99, CDA, CDC20, CDC25A, CDC25C, CDC42, CDC45, CDC6, CDC7, CDCA2, CDCA4, CDCA5, CDCA7, CDCA7L, CDCA8, CDCP1, CDH5, CDH6, CDK1, CDK2, CDK4, CDK6, CDKN1A, CDKN2C, CDT1, CEBPA, CEBPB, CEBPD, CELSR1, CENPA, CENPE, CENPF, CENPH, CENPI, CENPK, CENPL, CENPM, CENPN, CENPU, CENPW, CEP55, CERKL, CETN2, CETP, CFAP96, CFD, CFI, CHAF1A, CHAF1B, CHCHD2, CHCHD3, CHEK1, CHEK2, CHI3L2, CHIC2, CHPF, CHPF2, CHST14, CHST2, CHST6, CHSY3, CIB2, CIITA, CIMAP3, CISD2, CITED1, CITED2, CKAP2, CKAP2L, CKAP4, CKS2, CLCF1, CLEC11A, CLEC14A, CLEC17A, CLEC4A, CLEC7A, CLIC1, CLIC2, CLIC4, CLP1, CLPP, CLSPN, CMPK2, CMTM3, CMTM6, CNGA3, CNN2, CNN3, CNPY4, CNR1, COL14A1, COL1A1, COL1A2, COL22A1, COL3A1, COL4A1, COL4A2, COL5A2, COL6A1, COL8A2, COLGALT1, COMMD10, COMMD7, COMMD8, COPB1, COPS3, COPS6, COPZ2, COQ2, COTL1, COX4I2, COX6B1, CPM, CPVL, CPXM1, CRB2, CREB3L1, CRISPLD1, CROT, CRYZ, CSF2RB, CSRP2, CSTB, CTF1, CTHRC1, CTNNAL1, CTPS1, CTSB, CTSC, CTSD, CTSK, CTSL, CTSS, CTSW, CTSZ, CTU1, CUL7, CXCL10, CXCL16, CXCL3, CXCL9, CXCR4, CYB561D2, CYBA, CYBB, CYBRD1, CYP1B1, CYP27A1, CYP2S1, CYTH4, CYTIP, CYTL1, DAP, DBF4, DBI, DBX2, DCBLD1, DCBLD2, DCLRE1B, DCTPP1, DCUN1D5, DDIAS, DDIT3, DDOST, DDX39A, DENND2A, DEPDC1, DEPDC1B, DESI2, DGUOK, DHFR, DHRS3, DHRSX, DIAPH3, DLGAP5, DMRTA2, DNAAF5, DNAJB9, DNAJC22, DNALI1, DOK1, DOK2, DOK5, DPEP1, DPH3, DPM3, DPY19L1, DPYD, DR1, DRAM1, DRAXIN, DSCC1, DSN1, DTL, DTX3L, DTYMK, DUSP1, DUSP10, DUSP14, DUSP4, DUSP6, DYNLT1, DYRK3, E2F1, E2F2, E2F7, E2F8, ECE1, ECM1, ECM2, ECT2, EDA2R, EDEM2, EFEMP1, EFNA1, EFNA4, EFNB1, EFNB2, EGFR, EGR1, EGR2, EHD2, EHD4, EIF2B3, EIF3I, EIF4EBP1, EIF5A, EIF5AL1, ELF4, ELK3, ELN, ELOVL1, ELOVL2, EMB, EMC3, EME1, EMILIN1, EMILIN3, EMP1, EN1, ENG, ENO1, ENPEP, EPCIP, EPHA2, EPHA3, EPHB2, EPHB4, EPS8, EPSTI1, ERAP2, ERBB2, ERF, ERI1, ERICH2, ERMAP, ESAM, ESCO2, ESM1, ESPL1, ESYT1, ETHE1, ETV4, ETV5, EVC, EVI2B, EXO1, EXT2, EXTL2, EYA2, EZH2, F13A1, F2R, F2RL1, F3, FADD, FAM111A, FAM111B, FAM114A1, FAM120AOS, FAM177B, FAM180A, FAM20C, FAM43A, FANCC, FANCD2, FANCI, FAS, FBLIM1, FBN3, FBP1, FBXO4, FBXO5, FBXO6, FBXW9, FCER1A, FCER1G, FCGBP, FCGR1A, FCGR2A, FCGR3A, FCGRT, FEM1C, FERMT3, FGFBP2, FGL2, FGR, FHL3, FIBIN, FILIP1L, FKBP10, FKBP1A, FKBP5, FKBP7, FKBP9, FLAD1, FLNA, FLNC, FLOT1, FLOT2, FLT4, FMOD, FN1, FNDC3B, FNDC4, FOLR1, FOS, FOSL1, FOSL2, FOXD1, FOXD3, FOXF2, FOXJ1, FOXM1, FOXS1, FPGT, FPR1, FPR3, FREM2, FRZB, FSCN1, FST, FSTL1, FTL, FUCA1, FUCA2, FUOM, FXYD5, FZD1, FZD2, FZD5, FZD6, FZD7, FZD8, G6PD, GADD45A, GADD45B, GAL3ST4, GALM, GALNT2, GAP43, GAPT, GAS1, GAS2L3, GBE1, GBP1, GBP2, GBP3, GCLM, GDPD2, GEM, GIMAP2, GIMAP4, GIMAP6, GINS1, GINS2, GINS4, GJA4, GK, GLA, GLB1, GLI3, GLIPR1, GLIPR2, GLIS3, GMFG, GMPR, GNA15, GNAI3, GNB2, GNG11, GNG12, GNG5, GNGT2, GNPDA1, GNS, GOLT1B, GPC1, GPN1, GPR160, GPR183, GPR34, GPR4, GPR65, GPR82, GPR84, GPSM3, GPX1, GPX7, GPX8, GRN, GRPEL2, GRWD1, GSC, GSDMA, GTF2B, GTF2E2, GTSE1, GUSB, GYPC, GYS1, GZMA, HAPLN3, HAS2, HAT1, HAUS1, HAVCR2, HBEGF, HCCS, HCK, HCLS1, HCST, HDAC1, HERC5, HES1, HEYL, HFE, HHEX, HILPDA, HJURP, HK2, HLA-A, HLA-B, HLA-C, HLA-DMA, HLA-DMB, HLA-DOA, HLA-DPA1, HLA-DPB1, HLA-DQA1, HLA-DQA2, HLA-DQB1, HLA-DQB2, HLA-DRA, HLA-DRB1, HLA-DRB5, HLX, HMGA1, HMGB2, HMGN4, HMMR, HMOX1, HNF4G, HOXA10, HOXB7, HOXC4, HOXD8, HOXD9, HRH1, HS2ST1, HS3ST1, HSD17B10, HSD3B7, HSPA5, HTRA3, HUS1, HYAL2, ICAM1, ID3, IDH1, IER3, IER5, IER5L, IFI16, IFI35, IFI44, IFI6, IFIH1, IFNGR2, IFT52, IFT56, IFT57, IGFBP2, IGFBP3, IGFBP4, IGFBP5, IGFBP7, IGSF3, IGSF6, IKBIP, IKBKE, IL10RA, IL10RB, IL13RA1, IL13RA2, IL18, IL1A, IL1B, IL1RAP, IL4I1, INAFM1, INMT, INSM1, IQGAP2, IQGAP3, IRAK2, IRAK4, ISG15, ISLR, ITGA2, ITGA5, ITGAL, ITGB1, ITGB2, ITGB4, ITPKC, ITPRIP, ITPRIPL1, JAG1, JAGN1, JUN, JUNB, KANK2, KANSL2, KCNE3, KCNE4, KCNJ8, KCNK13, KCNMB1, KDELR1, KDELR2, KDELR3, KIAA0040, KIF11, KIF14, KIF15, KIF18A, KIF18B, KIF20A, KIF23, KIF2C, KIF4A, KIFC1, KLF10, KLF6, KLHDC8A, KLHL4, KNSTRN, KPNA2, KRT10, KTI12, LACTB2, LAIR1, LAMA2, LAMA4, LAMC1, LAMC3, LAMTOR2, LAP3, LAPTM4A, LAPTM5, LAT2, LATS2, LAYN, LBH, LCP1, LCP2, LEFTY2, LENG9, LGALS3BP, LGALS9, LHFPL2, LIF, LILRA2, LILRB1, LILRB2, LILRB4, LIMD1, LIMS1, LITAF, LMAN2, LMNA, LMNB1, LMO1, LMO2, LOX, LOXL2, LOXL3, LPAR6, LRR1, LRRC17, LRRC25, LRRC42, LRRC59, LRRC75A, LRRN4CL, LSM10, LSM2, LST1, LTBP1, LTBP2, LTF, LUM, LXN, LY86, LY96, LYN, LYPD1, LYPD6, LYPLA1, LYZ, LZTS1, MAD2L1, MAD2L2, MAGT1, MAN2B1, MANEA, MANF, MAOB, MAP1LC3C, MAP3K8, MAP7D3, MAPKAPK3, MARVELD1, MBNL3, MBOAT1, MCHR1, MCM10, MCM2, MCM3, MCM4, MCM5, MCM6, MCM8, MDFIC, MDK, MED18, MED8, MELK, MEOX2, MEST, METRNL, METTL1, MEX3D, MFAP2, MFAP4, MFNG, MGAT1, MGME1, MGP, MICB, MILR1, MIPEP, MKI67, MLF1, MLX, MMADHC, MMP14, MMP19, MMP2, MMP25, MMP7, MMP9, MMRN1, MND1, MNDA, MOB1A, MOSPD1, MOSPD3, MR1, MRC2, MREG, MRGBP, MRPL11, MRPL15, MRPL37, MRPL39, MRPL47, MRPS12, MRPS17, MRPS18A, MRTO4, MS4A4A, MS4A6A, MS4A7, MSANTD3, MSN, MSR1, MSRB1, MT2A, MTERF3, MTFR2, MTTP, MUL1, MXRA5, MYADM, MYBL2, MYCBP, MYD88, MYDGF, MYL12B, MYO1F, MYOF, NAA20, NAB2, NAGA, NAMPT, NANP, NAT1, NCAPG, NCAPG2, NCAPH, NCF2, NCF4, NCKAP1L, NDC1, NDC80, NDE1, NDUFB7, NDUFS5, NECAP2, NEDD1, NEDD9, NEIL3, NEK2, NEK6, NENF, NEU1, NFAM1, NFIL3, NGFR, NID1, NIP7, NKG7, NME1-NME2, NMI, NMNAT1, NMU, NOP10, NOS2, NOTCH3, NPC2, NPNT, NPR1, NPTX2, NPW, NR2C2AP, NR2E1, NRAS, NRM, NRP1, NSMCE2, NT5DC2, NUAK2, NUCB1, NUDT1, NUDT16L1, NUDT19, NUF2, NUP210, NUP37, NUP54, NUSAP1, NXPH4, NXT1, OAS1, OAS2, OAS3, OASL, ODC1, OIP5, OLFML2A, OLFML2B, OLFML3, OLR1, ORAI1, ORC1, ORC5, ORMDL2, OSBPL3, OSCAR, OSER1, OSM, OSMR, OST4, OSTC, OSTF1, OSTM1, OXTR, P2RY1, P3H2, P3H4, P4HA1, P4HB, PAIP1, PALLD, PAMR1, PARP9, PBK, PBX3, PCDH12, PCDH18, PCDHB7, PCED1B, PCK2, PCNA, PCOLCE2, PCSK1, PDCD1LG2, PDCD2L, PDCL3, PDGFD, PDGFRB, PDIA3, PDIA4, PDIA5, PDIA6, PDK3, PDLIM1, PDPN, PDRG1, PDZD11, PECAM1, PFKFB4, PFN1, PGM1, PGM2, PHC2, PHEX, PHF5A, PHPT1, PI4K2B, PIF1, PIGT, PIK3AP1, PIK3R6, PIM1, PIM3, PIPOX, PIRT, PKN3, PLA2G4A, PLAU, PLBD1, PLEK, PLEKHA4, PLEKHF2, PLEKHG1, PLEKHG2, PLIN3, PLK1, PLK4, PLOD1, PLOD2, PLOD3, PLP2, PLS3, PLTP, PLVAP, PMP22, PNO1, PNP, PNRC2, POC1A, POLA2, POLD1, POLD3, POLE2, POLE3, POLR2G, POLR2J, POLR2L, POMZP3, POP7, POPDC2, PPBP, PPIB, PPIC, PPIH, PPP1CA, PPP1CB, PPP1R14B, PPP1R18, PPP1R35, PPP1R3B, PPP4C, PPT1, PRDX1, PRDX4, PRDX6, PRF1, PRIM1, PRIM2, PRKD2, PRMT6, PROCR, PROM1, PROS1, PRPH, PRPS2, PRR11, PRSS23, PSEN2, PSMA5, PSMA7, PSMB1, PSMB3, PSMB4, PSMB8, PSMB9, PSMC2, PSMC4, PSMD5, PSMD8, PSMG3, PSPH, PSRC1, PTBP1, PTCRA, PTGER4, PTGES, PTGFRN, PTGS1, PTK7, PTN, PTP4A3, PTPN12, PTPN6, PTPN9, PTPRC, PTTG1, PTX3, PUS7, PVR, PXDN, PXMP2, PYCARD, PYGL, QNG1, QPCT, QPCTL, RAB13, RAB20, RAB32, RAB33B, RAB38, RAB42, RAB7B, RAC2, RACGAP1, RAD18, RAD51, RAD51AP1, RAI14, RAMP3, RAP2B, RARS2, RBBP4, RBBP8, RBL1, RBM47, RBPMS2, RCC1, RCN3, RDH10, REEP4, RELB, RELL1, RFC2, RFC3, RFC4, RFTN1, RGS1, RGS16, RGS19, RGS2, RHBDD2, RHOC, RHOJ, RHPN2, RINT1, RIPK1, RIT1, RMI2, RNASE2, RNASE3, RNASE6, RNASEH2A, RND3, RNF122, RNF135, RNF181, RNF19B, RNFT1, ROMO1, RP2, RPA2, RPF1, RPL10A, RPL26L1, RPLP0, RPN1, RPN2, RPP40, RPS11, RPS2, RPS6KA1, RRAGC, RRAS, RRM2, RSAD2, RSPH4A, RTCA, RTP4, RUNX1, RUNX3, RWDD4, S100A10, S100A11, S100A16, S100A2, S100A3, S100A4, S100A6, S1PR3, SACK1D, SAE1, SAMD9, SAMD9L, SAMSN1, SAP30, SASH3, SBNO2, SCIMP, SCIN, SDC1, SDC4, SDF2L1, SDHD, SEC61A1, SEC61B, SECTM1, SEMA3A, SEMA3E, SEPHS2, SERINC2, SERPINA1, SERPINB1, SERPINB8, SERPINE1, SERPINH1, SERTAD1, SERTAD3, SF3A3, SFRP4, SH2B3, SH3BGR, SH3BGRL3, SH3GLB1, SH3PXD2B, SHC1, SHCBP1, SHISA5, SHKBP1, SHQ1, SIAH2, SIGLEC1, SIGLEC10, SIGLEC14, SIGLEC7, SIGLEC9, SIL1, SIRPB2, SKA1, SKA3, SKAP2, SKP2, SLA, SLBP, SLC10A3, SLC10A4, SLC12A7, SLC16A1, SLC16A4, SLC1A5, SLC20A1, SLC25A13, SLC25A20, SLC25A43, SLC25A5, SLC26A2, SLC29A1, SLC2A10, SLC2A5, SLC30A5, SLC30A7, SLC31A1, SLC35A2, SLC35C1, SLC35D1, SLC35D2, SLC35F2, SLC37A2, SLC39A1, SLC39A8, SLC40A1, SLC44A3, SLC4A2, SLC4A7, SLC50A1, SLC52A2, SLC7A3, SLC7A7, SLCO2A1, SLFN12, SLN, SLPI, SMC4, SMIM10, SMIM3, SMO, SMS, SNAI2, SNAPC2, SNAPIN, SNRPB, SNRPC, SNRPE, SNX20, SNX3, SNX7, SOAT1, SOCS1, SOCS3, SPATA6, SPC24, SPC25, SPCS3, SPHK1, SPI1, SPINK8, SPMIP4, SPOCD1, SPP1, SPPL2A, SPRED1, SPRED2, SPRY1, SPRY2, SPRY4, SRA1, SRGN, SRM, SRP9, SRPRB, SRPX, SRPX2, SSNA1, SSR3, ST14, ST8SIA4, STAB1, STARD3NL, STAT1, STEAP1, STEAP3, STIL, STK17A, STK32B, STK40, STOML2, STT3A, STX10, STX11, SUMF1, SUMF2, SUMO3, SURF4, SUSD1, SWAP70, SYDE1, SYNC, SYPL1, SYTL3, SZRD1, TACC3, TAF12, TAF13, TAGLN2, TAP1, TAPBPL, TBCCD1, TBL2, TBX15, TBX2, TBXA2R, TC2N, TCF19, TCTA, TCTN2, TEAD2, TEAD3, TEAD4, TES, TFB2M, TFPI, TFRC, TGDS, TGFB1, TGFB1I1, TGFB2, TGFBI, TGFBR1, TGIF2, THBD, THBS1, THBS4, THEMIS2, THSD1, TIMCC, TIMELESS, TIMM8B, TIPE2, TK1, TLCD1, TLR1, TLR2, TLR8, TM4SF18, TMCO4, TMED2, TMED4, TMED5, TMED9, TMEM106A, TMEM109, TMEM140, TMEM147, TMEM14C, TMEM158, TMEM168, TMEM176B, TMEM179B, TMEM185B, TMEM209, TMEM214, TMEM220, TMEM221, TMEM230, TMEM255A, TMEM37, TMEM45A, TMEM50A, TMEM51, TMEM54, TMEM60, TMEM64, TMPO, TMSB10, TMSB15A, TMT1B, TMUB1, TNC, TNFAIP3, TNFAIP6, TNFRSF10B, TNFRSF10D, TNFRSF12A, TNFRSF19, TNFRSF1A, TNFRSF1B, TNFSF10, TNFSF13B, TNFSF8, TOP2A, TOR3A, TOR4A, TP53, TP53I3, TPST1, TPX2, TRADD, TRAF4, TRAIP, TRAM1, TRAM2, TREM2, TRH, TRIAP1, TRIB2, TRIB3, TRIM14, TRIM21, TRIM22, TRIM38, TRIM45, TRIM5, TRIP13, TRIP6, TRMT2B, TROAP, TSEN34, TSKU, TSPAN13, TSPAN17, TSPAN18, TSPAN6, TSPO, TTC38, TTK, TTYH3, TUBA1A, TUBB, TUBB4B, TUBG1, TWF1, TWF2, TWIST1, TWSG1, TXLNA, TXLNB, TXN, TXNDC12, TYMS, TYROBP, UAP1, UBALD2, UBD, UBE2A, UBE2C, UBE2T, UBL4A, UCP2, UFSP1, UGCG, UNC93B1, UQCRFS1, UROD, USP18, UXT, VAMP5, VAMP8, VASP, VCAM1, VENTX, VGF, VIM, VMO1, VMP1, VOPP1, VPS25, VSIG4, VWF, WARS2, WDHD1, WDR1, WDR38, WDR62, WDR76, WDR77, WEE1, WNT5A, WTAP, WWTR1, XRCC2, XRN2, YBX1, YEATS4, YIPF1, YIPF2, YTHDF2, YWHAQ, ZBTB42, ZC3H12A, ZC3HAV1L, ZDHHC12, ZDHHC4, ZFP36, ZFP36L2, ZIK1, ZNF217, ZNF28, ZNF35, ZNF367, ZNF416, ZNF432, ZNF436, ZNF468, ZNF561, ZNF581, ZNF584, ZNF586, ZNF627, ZNF700, ZNF761, ZNF776, ZNF837, ZNF888, ZNRF2, ZWILCH, ZWINT, ZYX

Column: 12672_2025_3636_MOESM6_ESM.xlsx-Supplemental_Table_3-DEG_Lactylation
Genes (41): ALYREF, BZW1, BZW2, C19orf53, CALD1, CALR, CBX3, CCNA2, CNN2, CNN3, CSRP2, DDX39A, ENO1, G6PD, HDAC1, HMGA1, HMGN4, IFI16, KIF2C, KRT10, LAP3, LCP1, MKI67, MNDA, MSN, PDLIM1, PFN1, PPP1CB, PRDX1, PSMA7, PTBP1, RACGAP1, RFC4, RPS11, S100A11, S100A4, S100A6, TMPO, TP53, VIM, ZYX
